Paper: PMC2551688
Source: Rummagene, which extracts columns of genes from supplementary tables. Genes are given as human symbols even where the study used another organism, and not in the table's order.

Column: 2768.nxml--PDE4B; 2768.nxml--Unnamed_3
Caption: 2 FABP5, because this cluster 2 gene is specific for juvenile-onset type 1 diabetes. **Table 2**  Correlation of mRNAsGenePDE4BCCL20DUSP2IL1BPTGS2IL6BCL2A1PTX3ATF3TNFAIP3NAB2TNFCXCL2CCL7STX1ACCL2EMP1CDC42PTPN7MAPK6DHRS3CD9HSPA1AFABP5
Genes (24): DHRS3, PTPN7, IL1B, PDE4B, ATF3, CDC42, MAPK6, DUSP2, HSPA1A, NAB2, CD9, TNF, CCL20, CCL7, TNFAIP3, PTX3, EMP1, IL6, CXCL2, PTGS2, FABP5, STX1A, BCL2A1, CCL2
